Source: Rummagene, which extracts columns of genes from supplementary tables. Genes are given as human symbols even where the study used another organism, and not in the table's order.

Genes (9): ALK, EGFR, EZH2, GNAQ, JAK3, MET, MPL, RET, SRC
Column: CNCR-126-3219-s002.docx-0-Point_Mutations_SNVs_1
Caption: described at Guardant Health Inc, a Clinical Laboratory Improvement Amendments‐certified, College of American Pathologists‐accredited laboratory.**1**  Tables1‐12  Click here for additional data file

Genes (9): APC, CDKN2A, ERBB2, FBXW7, GNAS, KIT, MYC, PDGFRA, STK11
Column: CNCR-126-3219-s002.docx-0-Point_Mutations_SNVs_2
Caption: described at Guardant Health Inc, a Clinical Laboratory Improvement Amendments‐certified, College of American Pathologists‐accredited laboratory.**1**  Tables1‐12  Click here for additional data file

Genes (8): ATM, CDH1, ERBB2, IDH2, MET, NPM1, SMAD4, VHL
Column: CNCR-126-3219-s002.docx-0-Point_Mutations_SNVs_6
Caption: described at Guardant Health Inc, a Clinical Laboratory Improvement Amendments‐certified, College of American Pathologists‐accredited laboratory.**1**  Tables1‐12  Click here for additional data file

Paper: PMC7383626
